Paper: PMC13589481
Gene lists read by software from the paper's tables and supplementary files (Rummagene). Names were converted to human gene symbols, whatever the organism studied; row order is not kept.

Column: mmc3.xlsx-Fig6F-Unnamed_0
Genes (264): ABCC3, ABCG1, ABLIM1, ACSL3, ACTA2, ACTG2, ADAM2, ADAMTS9, ADCY1, ADIPOR2, AGR2, AKAP9, AKR1C1, ALCAM, AMIGO2, ANG, ANXA6, APOD, AREG, ARHGDIA, ARL3, ASS1, ATRNL1, BAG3, BMP4, BNIPL, BTG2, C1QTNF6, CA12, CALD1, CALML5, CCDC83, CD276, CD44, CDK6, CEACAM5, CEACAM6, CGN, CHMP4C, CITED4, CKAP4, CKB, CLIC3, CLU, CNN2, COL18A1, COMMD6, COTL1, CP, CTSD, DBN1, DDIT4, DDRGK1, DGKA, DHRS3, DHX57, DIO2, DNAJC2, DUSP4, DYNLRB1, EDN1, EGLN3, EGR1, ELF3, EML2, ENPP1, EPAS1, EPB41L2, EPB41L5, EPPK1, EVL, FASN, FBP1, FGD4, FHL2, FIBCD1, FIS1, FOSL2, GABRP, GALNS, GDF15, GLA, GOLM1, GSTA1, GSTM3, HCFC1R1, HDGFL3, HID1, HIF1A, HIGD2A, HMGCLL1, HMGN2, HNRNPDL, HOXA13, HR, HSPB1, ICE1, IFITM2, IGFBP5, IRF2BP2, ITGB4, JAK1, KAT6B, KAZALD1, KCNJ8, KMT5B, KRT13, KRT15, KRT16, KRT17, KRT18, KRT4, KRT6A, KRT6B, KRT6C, KRT81, KRT86, LDLR, LMBR1, LMTK3, LONRF2, LOXL1, LXN, LYPD3, MAOB, MAP2, MAPK3, MAPT, MBOAT7, MCRS1, MDK, MLPH, MMP24OS, MORN2, MPPED2, MT2A, MUC1, MUC5AC, MUCL1, MYH9, MYLK, NALF1, NANS, NBL1, NDRG1, NECAB1, NEDD9, NET1, NHSL3, NME4, NOB1, NOLC1, NUCB2, OCIAD2, ONECUT2, OPN3, OSR2, OTUB1, OTULINL, PABIR2, PALLD, PAPSS2, PATJ, PCP4, PDIA5, PHLDA2, PKP3, PLCB1, PLEC, PLEKHO1, PLLP, PLXND1, PNPLA8, POLR1C, PPP1R3B, PRG4, PRRT3, PTRHD1, PYCR1, RAB17, RAB31, RAB3D, RAMP3, RASD1, RBM3, RDX, RHBDF1, RHOBTB3, RHOC, RHOU, RIDA, RPL18A, RPS6KA5, RSU1, RUVBL1, S100P, SAMD11, SAPCD2, SCNN1A, SEMA3C, SEMA4C, SEMA5A, SERPINA5, SFMBT1, SFXN2, SGPP1, SHH, SIGLEC15, SLC25A1, SLC2A12, SLC35A2, SLC39A6, SLC44A2, SLC6A14, SLC7A1, SLC7A2, SMAD3, SMPD3, SNAPC1, SNRPA1, SOX3, SPAG7, SPOCK1, SRPRB, STC1, STK38L, SUMO3, SVIL, SYT1, SYT10, TACC1, TAGLN, TAGLN2, TCN1, TEAD2, TENT5A, TET2, TFPI, TGFB2, TGFBI, TGM2, TIMP1, TIMP3, TMC4, TMEM150C, TMEM164, TMEM205, TPM1, TRIM14, TSKU, TSPAN1, TSPAN13, UGT2B15, UNC5B, UTP20, UTRN, VCL, ZBTB4, ZFP36L1, ZMYND8, ZNF185, ZNF467, ZNF706, ZYX

Column: mmc3.xlsx-Fig6H-GeneSymbol; mmc3.xlsx-FigS8C-GeneSymbol
Genes (886): A4GALT, ABCC10, ABCC3, ABCD1, ABCG1, ABCG2, ACER2, ACP6, ACSL3, ACSS1, ADA, ADAM10, ADAM8, ADAM9, ADAP1, ADAR, ADCY6, AFAP1L2, AGBL5, AGMAT, AGR2, AGRN, AHR, AKAP11, AKAP9, ALDH1A2, ALDH1A3, ALKBH2, ALKBH3, ALKBH7, AMOT, AMZ1, ANK3, ANKRD34B, ANKS1A, ANPEP, ANXA1, ANXA3, ANXA6, AOX1, APOD, APOL1, APOL2, APOL3, APOL6, AQP3, ARHGAP18, ARHGAP36, ARHGEF37, ARHGEF38, ARL3, ARNT2, ARVCF, ASCL1, ASS1, ATP1B1, ATP2A3, ATP2B4, ATP2C2, ATP5MC1, ATP6V0A4, ATP8A1, ATRNL1, AUTS2, AZGP1, B2M, B3GNT5, BAALC, BATF2, BCAM, BCAR1, BCAS1, BCL2, BEX3, BICDL2, BLNK, BMP5, BMPER, BORCS5, BRINP1, BST2, C12orf56, C12orf75, C1QL1, C1QTNF6, C3, C5AR2, C6orf141, CA2, CAB39, CABCOCO1, CABYR, CACNG4, CACNG6, CALB2, CALCR, CAMK1D, CAMK2B, CAMK2N1, CAMTA2, CAPN13, CASP14, CASP4, CAV2, CBX6, CCDC120, CCDC194, CCDC40, CCDC88A, CCDC88C, CCL5, CCN5, CCNB1IP1, CCNO, CD22, CD302, CD68, CD74, CDC20B, CDH26, CDK6, CDKL1, CDKL5, CDKN2B, CDYL, CELSR1, CENPM, CENPV, CENPW, CEP170B, CEP295NL, CFB, CIART, CIMAP1B, CLDN1, CLDN4, CLDN9, CLEC3A, CLIC3, CLIP1, CLMN, CLU, CMPK2, COBL, COL5A2, COPS9, CORO2A, COX6C, COXFA4L3, CPE, CPEB2, CPEB4, CPOX, CRACDL, CREB3L1, CRISPLD1, CSF1, CSRP1, CST6, CTNNAL1, CTSD, CXCL16, CYLD, CYP24A1, CYP4B1, DAGLA, DAPP1, DDX60, DDX60L, DEGS1, DENND2C, DEPTOR, DERA, DESI2, DGKD, DGLUCY, DHX58, DOCK8, DOP1B, DPF1, DRAM1, DSCAM, DTX3L, DUSP4, DUSP9, DYNC1H1, DYNLT3, EDIL3, EEA1, EEF1A1, EEF1B2, EEF1G, EFR3B, EGR1, EGR2, EGR3, EHBP1L1, EIF2AK2, EIF4EBP1, ELFN2, ELOVL5, ENC1, EP300, EPAS1, EPHA4, EPHA7, EPS8L1, ERAP1, ERBB2, ERC2, ETNK2, EXT1, FA2H, FAM107B, FAM117A, FAM171B, FAM20C, FAM219A, FASN, FAT1, FBL, FBXL18, FBXO2, FBXO4, FCGRT, FHL2, FILIP1L, FLG, FOS, FOXJ1, FOXK1, FRAS1, FRK, FRMD4B, FSTL5, FUT9, FXYD4, FXYD6, FYB2, FYCO1, FZD4, GAA, GABBR2, GABRB2, GABRG2, GAD1, GALNT16, GALNT7, GASK1B, GBP1, GBP3, GBP4, GDPD5, GFRA1, GGCX, GINS4, GJA1, GLB1L2, GLCCI1, GLRA3, GNAO1, GPC4, GPER1, GPRC5A, GPRIN3, GPX3, GRAMD4, GREB1, GRIK3, GRM4, GSN, GSTZ1, GTF3A, GTF3C6, GYG2, H2AC6, H3C8, H4C8, HAUS1, HCLS1, HCN2, HDAC5, HECW2, HELZ2, HERC1, HERC5, HERC6, HFE, HLA-A, HLA-B, HLA-C, HLA-F, HMGCLL1, HMGN3, HS3ST3A1, HS6ST3, HSPB8, HSPG2, HTR1D, HYCC2, ICAM1, IFI27, IFI27L2, IFI35, IFI44, IFI44L, IFI6, IFIH1, IFIT1, IFIT2, IFIT3, IFIT5, IFITM1, IFITM10, IFITM3, IFNL2, IGF2R, IGFBP2, IGFBP3, IGFBP4, IGSF1, IGSF3, IGSF9, IL1R1, IL6ST, IMPDH2, INHA, INPP4A, INSYN2A, IRF1, IRF7, IRF9, ISG15, ITGA3, ITGAV, ITGB4, ITGB6, ITPR2, JAZF1, KAT2B, KCND3, KIAA0513, KIF13B, KIF1C, KIF3A, KIF5C, KIFC3, KLF6, KLHDC7B, KLK11, KMT2B, KRT10, KRT13, KRT15, KRT5, KRT80, KRT81, KRT86, L1CAM, LAMA3, LAMB2, LAMC2, LAMP3, LCP1, LGALS3BP, LGALS9, LIF, LMBRD1, LMCD1, LOC102724428, LOC122539214, LOXL1, LOXL4, LRATD1, LRFN5, LRP2, LRRC1, LRRC26, LTBP1, LY6D, MAD2L1, MAFK, MALRD1, MAOB, MAP3K9, MAPK8IP2, MARCHF8, MAST4, MCEE, MCF2L, MCHR2, MEF2D, MFAP2, MFAP3L, MGAT4A, MGLL, MICAL1, MICAL3, MIDEAS, MIF4GD, MIGA1, MME, MMP15, MMP16, MPPED1, MROH6, MRPL11, MRPL12, MRPL21, MRPL45, MTCL2, MUC1, MUC16, MUC3A, MVP, MX2, MYADM, MYB, MYBL2, MYC, MYCBP2, MYCN, MYH14, MYH9, MYLIP, MYO16, MYO18A, MYO1B, MYO5A, MYO6, N4BP3, NAA38, NATD1, NBEA, NCEH1, NCOA7, NCOR2, NDRG2, NDUFAF2, NDUFAF8, NFKB2, NFKBIA, NHP2, NHSL2, NLRC5, NME1, NME1-NME2, NME2, NMI, NOS3, NPAS3, NPM1, NPM3, NPNT, NPTXR, NPY1R, NR2F2, NR4A1, NR4A3, NREP, NRXN3, NTN4, NTRK2, NTRK3, NUAK2, NXPH3, NXPH4, OAF, OAS1, OAS2, OAS3, OASL, OLFM1, OPTN, OSBP2, OXTR, PACS1, PADI2, PADI3, PALLD, PALM2AKAP2, PAQR5, PARL, PARP10, PARP12, PARP14, PARP9, PARVB, PCDH1, PCSK2, PCSK6, PCYOX1, PDE6A, PDLIM5, PDZK1, PGR, PHB2, PHGDH, PHLDA1, PHLPP2, PIK3C2B, PITPNM1, PKIB, PLAAT3, PLAAT4, PLAT, PLBD2, PLCB4, PLCXD3, PLEC, PLEKHA6, PLEKHA7, PLEKHG6, PLIN5, PLPPR5, PLS3, PLSCR1, PLXNB2, PMAIP1, PMEPA1, PML, PNP, POLK, POLR3G, PPARG, PPL, PPP1R14C, PPP1R3C, PPP2R2B, PPP2R2C, PPP2R5B, PREPL, PRIMA1, PRKD3, PRODH, PROM2, PRPS1, PRR36, PRSS23, PRTFDC1, PSMB8, PSMB9, PTGES, PTPN3, PTPRJ, PTPRN2, PTPRU, PXMP4, PYCR1, PYGM, RAB11FIP4, RAB31, RAB34, RAB37, RACK1, RAI14, RAMP1, RAP1GAP2, RAPGEF2, RAPH1, RASD1, RASEF, RASGRP1, RBBP8, RBCK1, RBM3, REL, RELL1, RERG, RFTN1, RGS22, RHBDF2, RHCG, RHOBTB1, RHOU, RIGI, RIN2, RND1, RNF144B, RNF183, RNF213, RNF224, RPL10, RPL10A, RPL11, RPL12, RPL13, RPL13A, RPL14, RPL15, RPL17, RPL17-C18orf32, RPL18, RPL18A, RPL19, RPL21, RPL22, RPL22L1, RPL23, RPL23A, RPL24, RPL26, RPL26L1, RPL27, RPL27A, RPL29, RPL3, RPL30, RPL31, RPL32, RPL34, RPL35, RPL35A, RPL36A, RPL36A-HNRNPH2, RPL37, RPL37A, RPL38, RPL39, RPL39L, RPL4, RPL41, RPL5, RPL6, RPL7, RPL7A, RPL8, RPL9, RPLP0, RPLP1, RPS10, RPS10-NUDT3, RPS11, RPS12, RPS13, RPS14, RPS15, RPS15A, RPS16, RPS17, RPS18, RPS19, RPS2, RPS20, RPS21, RPS23, RPS24, RPS25, RPS27, RPS27A, RPS28, RPS29, RPS3, RPS3A, RPS4X, RPS5, RPS6, RPS6KA2, RPS7, RPS8, RPS9, RPSA, RPSA2, RRBP1, RSAD2, RTL5, RTN2, RTP4, RUNX1, RUNX2, S100A7, S100A8, S100A9, S1PR3, SACK1A, SAMD4A, SAMD9, SAMD9L, SAMHD1, SASH1, SATB1, SBF1, SBNO2, SCARA3, SCNN1B, SCNN1G, SCUBE2, SDC1, SDK2, SEC14L2, SEMA6A, SERHL2, SERPINA3, SERPINE1, SFXN2, SGK1, SGPP2, SGSM1, SH3BP4, SHANK2, SHFL, SHISA2, SHISA5, SHLD3, SIAH2, SIPA1L3, SIX4, SLC12A7, SLC15A3, SLC16A4, SLC17A5, SLC17A9, SLC22A23, SLC25A30, SLC26A2, SLC2A10, SLC2A14, SLC2A6, SLC37A2, SLC37A3, SLC39A10, SLC41A2, SLC46A1, SLC4A10, SLC5A8, SLC7A5, SLC9A1, SMAD3, SMARCA1, SMARCA2, SMIM5, SMOC1, SNED1, SNRPD2, SNRPE, SNX24, SORBS1, SOX3, SP100, SP110, SP6, SPANXA1, SPANXA2, SPANXB1, SPDYC, SPEF1, SPIRE2, SPRED2, SPTBN1, SREBF1, ST3GAL1, ST6GAL1, STARD9, STAT1, STAT3, STC1, STK40, STRA6, SUSD2, SUSD3, SUSD6, SV2A, SVBP, SYNGAP1, SYNPO, SYNPO2, SYT12, SYT3, SYTL5, TACC1, TACC2, TANC2, TAP1, TAP2, TAPBP, TAPBPL, TBX3, TCF7L2, TCIM, TDRD7, TECPR1, TEX14, TFF1, TFPI, TGFB2, TGFBR1, TH, THBD, THBS4, TIAM1, TIMM10, TIMM9, TIMP2, TIMP3, TINAGL1, TMA16, TMBIM1, TMC4, TMEM132A, TMEM140, TMEM164, TMEM184A, TMEM45A, TMEM45B, TMEM63A, TMEM64, TMEM87B, TMOD2, TMPRSS13, TMPRSS2, TMPRSS3, TMTC2, TNFAIP3, TNFRSF11B, TNFRSF18, TNFRSF21, TNK2, TNNT1, TNS1, TNS3, TOM1L2, TP53INP2, TPD52L1, TPM1, TPPP, TRAM2, TRANK1, TRAP1, TRIB1, TRIM14, TRIM25, TRIM34, TRIM47, TRIM56, TRIM6-TRIM34, TRPM4, TSKU, TSLIG3A, TSPAN1, TSPAN6, TSPEAR, TSPO, TTC9, TULP4, TUT7, TXN, TXNIP, TYMP, UBA7, UBE2L6, UBE2QL1, UBR4, UNC13D, UNC5C, UPK2, UTRN, VAMP5, VAT1L, VLDLR, VPS13D, VTN, VWA7, WDR18, WNT10B, WNT7B, XAF1, ZBTB4, ZBTB46, ZC3H7B, ZC3HAV1, ZFAND3, ZFHX3, ZFP36L1, ZIC2, ZKSCAN1, ZMIZ1, ZNF385A, ZNF420, ZNF441, ZNF467, ZNF511, ZNF511-PRAP1, ZNF682, ZNF90, ZNFX1, ZP3

Column: mmc3.xlsx-Fig6I-GeneSymbol; mmc3.xlsx-FigS8D-GeneSymbol
Genes (458): ABHD2, ACER2, ACSS1, ACTA2, ACVR2B, ADCY1, ADGRL2, ADIRF, AFF2, AGO2, AKAP13, AKR1C2, ANKRD10, ANKRD33B, ANKRD50, ANO3, AP4E1, APBB2, ARFGEF3, ARHGEF10L, ATF7, ATP11A, ATP5F1E, ATP5ME, ATP5MJ, ATP5MK, ATP5PO, ATP8B1, ATP8B2, ATRAID, AUTS2, BAIAP3, BEST4, BEX3, BLTP1, BMP8B, BPTF, BRPF3, C12orf56, C19orf33, C1GALT1C1, C3, CACNB4, CALM2, CAMK2B, CAPN9, CASP14, CASP4, CCDC88C, CD59, CDK12, CELSR1, CELSR3, CEMIP2, CEP15, CETN2, CGA, CGN, CHAC2, CHD5, CHD6, CHST11, CIAO2A, CLEC3A, CLIC3, CMSS1, CMYA5, CNIH1, COL3A1, COMMD1, COMMD6, COPS2, COPS4, COX7A2, COX7B, COX7C, CP, CPE, CPQ, CREBBP, CRYZ, CUEDC1, CYB5A, CYCS, CYP2J2, DAB2, DBI, DDI2, DEGS2, DERA, DGKH, DHRS2, DHX33, DIO2, DMKN, DNMBP, DOCK10, DPP9, DRC3, DTNB, DYNC1H1, DYNC1I1, DYNLT3, ECHDC1, EEF1B2, EGR1, EHBP1L1, EIF3E, ELL2, ENTPD1, ENTPD7, ENTPD8, EP300, EPB41L2, EPG5, EPHA2, ERGIC2, EVL, FARP2, FAT1, FGD5, FGF12, FKBP3, FMO5, FRAS1, FYB2, GABRQ, GARRE1, GJB2, GLCCI1, GPER1, GPR37L1, GPSM1, GRAMD1C, GSTM3, GTF2H5, H2AZ1, H4C8, HACD1, HAT1, HELZ, HERC2, HINT1, HIP1, HIPK2, HLA-DRB1, HMCN1, HMGN3, HS6ST2, HUWE1, HYCC1, IFI27L2, IFT25, IGF1R, IGFBP3, IL16, INAFM2, INHA, INPP5J, INSR, IRS1, ISG20L2, ISL2, ITGA2, ITGB3BP, JUN, KANK2, KCND3, KCNJ15, KCNJ3, KIAA0040, KIAA1671, KLK5, KMT2A, KMT2B, KMT2C, KMT2D, KRABD5, KRT15, KRT20, KRT5, KRT6B, KRT81, KRT83, KRT86, KYNU, LAMA5, LATS1, LCP1, LIMCH1, LMTK2, LMX1B, LSM1, LSM3, LXN, MACF1, MB, MCF2L, MCTS1, MDH1, MDN1, MEGF9, MGA, MGP, MGST3, MMAB, MNAT1, MORN2, MPHOSPH6, MRPL1, MRPL20, MRPL30, MRPL33, MRPL40, MRPL50, MRPS33, MUC16, MYEOV, MYL6, MYL6B, MYO10, MYO18A, MYO9A, NAA38, NBEA, NBPF12, NDUFA1, NDUFA13, NDUFA5, NDUFA6, NDUFAF2, NDUFAF8, NDUFB3, NDUFS4, NDUFS5, NENF, NF1, NFATC2, NHSL2, NIFK, NMB, NPAS3, NPC2, NPHP3, NPNT, NRCAM, NRXN3, NXT2, OST4, OSTC, OTUD7B, OXTR, PAG1, PARVB, PBK, PCDH9, PCNT, PCSK2, PCSK6, PDE4B, PDK4, PFDN4, PFDN5, PHF5A, PHF8, PI3, PLEKHA6, PLEKHG1, PLS3, PLXNA4, PLXNB1, PNP, POLR2K, POLR3G, PON2, PPARA, PPP1R3C, PRADC1, PRR14L, PSMA6, PTGS1, PTPRT, QPRT, RAB11FIP1, RAB11FIP4, RABAC1, RABGAP1, RDH14, REL, REPS2, RGS10, RHCG, RHOBTB1, RND3, RNF213, RPA3, RPF2, RPL11, RPL17, RPL17-C18orf32, RPL21, RPL22L1, RPL23, RPL23A, RPL24, RPL26, RPL27, RPL29, RPL30, RPL31, RPL32, RPL34, RPL35, RPL35A, RPL36A, RPL36A-HNRNPH2, RPL36AL, RPL37, RPL39, RPL39L, RPL41, RPL7, RPL9, RPS12, RPS13, RPS14, RPS15A, RPS17, RPS18, RPS20, RPS23, RPS24, RPS25, RPS27, RPS27A, RPS27L, RPS29, RPS3A, RPS7, RSL24D1, RWDD1, S100A12, S100A2, S100A7, S100A7A, S100A8, S100A9, SARNP, SBSN, SCOC, SDC2, SDCBP, SDHD, SDK1, SELENOP, SELENOW, SEMA3E, SEMA4C, SERPINA3, SETX, SF3B6, SGK1, SH3RF1, SHISA2, SHLD3, SIGLEC6, SIPA1L2, SLC12A7, SLC35E2B, SLC39A8, SLC4A11, SLC5A8, SLC7A2, SLIRP, SLPI, SMAD3, SMG1, SMIM26, SMIM30, SNRPD2, SNRPE, SNRPG, SOCS7, SOD1, SOX4, SPEN, SPINK4, SPINK5, SPIRE2, SPNS2, SPRR1B, SPRR2E, SPTSSA, SRD5A3, SRGAP2, STEAP4, STX8, SUB1, SYNE2, SYNJ2, SYTL2, TACC1, TANC2, TARP, TBC1D9, TCIM, TEFM, TENM3, TET3, TFF1, TGFB2, THBS1, TIMM8B, TIPE1, TJP1, TM4SF1, TMED3, TMEM126B, TMEM141, TMEM150C, TMEM237, TMEM45A, TMPRSS13, TNRC6C, TOMM40L, TOMM5, TOMM7, TPK1, TRAM2, TRIAP1, TRIM56, TRIO, TRRAP, TSPAN6, TSPO, TTYH1, TXN, TXNDC17, TXNDC9, UBA7, UBL5, UBR4, UGDH, UGT1A7, UPK2, UPK3B, UQCR11, UQCRB, UQCRH, UQCRQ, USP2, USP24, VLDLR, VPS13B, VTCN1, WDFY3, ZKSCAN1, ZNF217

Column: mmc3.xlsx-Fig6J-Unnamed_0
Genes (14): ANXA1, EFR3B, EGR1, HLA-A, IFI6, IL6ST, KCND3, LAMC2, MUC1, RPS6KA2, SAMD9, SCARA3, TRANK1, VWA7

Column: mmc3.xlsx-FigS9-Unnamed_0
Genes (39): AKAP5, AKAP9, ASPHD1, BPIFB1, BST2, CEACAM6, COL3A1, DHRS2, ENPP4, ENPP5, FAM111B, GLRA3, GPX2, HMGN5, IFI27, IFI6, IFIT1, ISG15, KLK8, LCN2, LGALS3BP, LRRCC1, LXN, MSMB, NECAB1, NELL2, NFKBIZ, NUCB2, OAS3, OPN3, RIGI, S100A7, S100A9, SAMD9, SLC1A1, TIMP3, TSPAN1, UGT2B15, ZNF117
